Paper: PMC10756088
Gene lists read by software from the paper's tables and supplementary files (Rummagene). Names were converted to human gene symbols, whatever the organism studied; row order is not kept.

Column: aging-15-205291-s003.xls-UP-Supplementary_Table_3_Selected_differentially_expressed_genes_DEGs_from_RNA-seq
Caption: 3205 DEGs containing 1794 upregulated genes and 1411 downregulated genes were selected (Figure 2A, **Supplementary Table 3**)
Genes (1789): A1BG, ABAT, ABCA2, ABCA4, ABCA7, ABCA8, ABCD1, ABCG4, ABHD14B, ABHD4, ABHD8, ABI3BP, ACADS, ACAP3, ACBD4, ACOT8, ACP2, ACSF2, ACSM1, ACSM3, ACSS2, ACTA2, ACTBL2, ADAM19, ADAM23, ADAMTS10, ADAMTS12, ADAMTS13, ADAMTS14, ADAMTS15, ADAMTS16, ADAMTS2, ADAMTS5, ADAMTS7, ADAMTSL1, ADAMTSL5, ADARB1, ADCY5, ADCY6, ADGRA2, ADGRB1, ADGRB2, ADGRF4, ADGRG1, ADGRL1, ADGRL2, ADGRL3, ADHFE1, ADM2, ADPRHL1, ADSS1, AEBP1, AGBL5, AGFG2, AGPAT1, AGPAT3, AGRN, AGTR1, AHDC1, AHRR, AIF1L, AJM1, AK1, AK8, AK9, AKAP8L, AKT1S1, ALAD, ALDH1A1, ALDH1A3, ALDH1L2, ALDH2, ALDH3B1, ALKAL2, ALPK1, ALPK2, AMIGO3, AMT, ANG, ANGPT1, ANGPTL7, ANK1, ANK2, ANK3, ANKRA2, ANKRD2, ANKRD24, ANKRD34A, ANKRD34B, ANKRD53, ANO1, ANO8, ANOS1, ANTXR1, ANXA10, ANXA8, ANXA8L1, AP1G2, AP2A1, APBB1, APBB2, APH1B, APLP1, APOBEC3C, APOBEC3F, APOBEC3G, APOD, APOL1, APOM, APP, AQP1, AQP11, AQP3, AQP4, AQP5, ARHGAP24, ARHGAP28, ARHGEF17, ARHGEF25, ARHGEF3, ARHGEF37, ARHGEF38, ARHGEF40, ARHGEF6, ARL8A, ARMC12, ARMC7, ARNT2, ARPC4-TTLL3, ARRB1, ARRDC4, ARSA, ARSK, ASAP3, ASB2, ASIC1, ASIC3, ATAT1, ATF6B, ATG13, ATG2A, ATN1, ATOH8, ATOSA, ATOSB, ATP2A1, ATP2A3, ATP5PF, ATP5PO, ATP6AP1, ATP6V1F, ATP6V1G2, ATP7B, ATXN2, AXIN2, AZIN2, B3GALT4, B3GNT4, B3GNT7, B4GALNT1, B4GALNT4, B4GALT1, BAAT, BABAM2, BACH1, BACH2, BAHCC1, BBS1, BBS9, BCAM, BCAS3, BCKDHA, BCL2A1, BCL2L2-PABPN1, BCL3, BCL6, BCORL1, BDH2, BDKRB1, BDKRB2, BEGAIN, BEX3, BGN, BHLHE40, BHLHE41, BICDL1, BKGD, BLCAP, BLVRB, BMERB1, BMP4, BMP6, BNC2, BNIP3L, BOC, BRSK1, BRSK2, BSCL2, BST2, BTBD19, BTBD2, BTBD9, BTN3A3, C11orf68, C12orf57, C14orf132, C17orf100, C19orf18, C1R, C1RL, C1S, C1orf54, C20orf96, C2orf68, C2orf81, C3orf18, C5orf46, C6orf132, C8orf82, CA11, CA12, CACFD1, CACNA1H, CACNB1, CACNB3, CACNG6, CACNG7, CACNG8, CADM4, CALCOCO1, CALHM2, CALHM5, CAMK1D, CAMK1G, CAMTA2, CAPN1, CAPN5, CAPN6, CAPNS1, CAPS, CARD9, CARNS1, CASKIN2, CASP9, CASR, CASS4, CASTOR1, CASTOR2, CAV2, CBLB, CBLN3, CBS, CBX7, CC2D1A, CCDC102A, CCDC106, CCDC110, CCDC120, CCDC136, CCDC146, CCDC149, CCDC160, CCDC184, CCDC24, CCDC28B, CCDC40, CCDC69, CCDC85A, CCDC85B, CCDC88B, CCDC92, CCKAR, CCL2, CCL20, CCL26, CCN4, CCNA1, CD177, CD200, CD248, CD276, CD34, CD4, CD74, CD99L2, CDC42BPG, CDC42EP5, CDH11, CDH13, CDH18, CDH6, CDIP1, CDK18, CDK20, CDK5, CDKN1A, CDKN2A, CDKN2B, CDON, CEACAM19, CEL, CELSR3, CEMIP, CEND1, CERCAM, CFAP119, CFAP206, CFAP221, CFAP410, CFAP70, CFB, CFH, CFHR3, CFI, CFTR, CGNL1, CGREF1, CHAC1, CHADL, CHD5, CHPF, CHRD, CHRNA1, CHST1, CHST2, CHST9, CIART, CIC, CKAP4, CLCN7, CLDN14, CLDN15, CLEC11A, CLEC18C, CLIC3, CLIC5, CLIP2, CLIP3, CLSTN2, CLSTN3, CMIP, CMTM1, CNGA1, CNIH2, CNNM2, CNTN6, CNTNAP1, CNTNAP3, COL11A2, COL14A1, COL16A1, COL18A1, COL1A1, COL1A2, COL21A1, COL24A1, COL26A1, COL3A1, COL4A2, COL4A3, COL4A5, COL4A6, COL5A1, COL5A3, COL6A1, COL6A2, COL6A3, COL8A2, COPZ2, COQ8B, CORO6, COX6B2, COXFA4L2, CPAMD8, CPLX1, CPT1B, CRABP2, CRAT, CREB3L1, CRELD1, CRISPLD2, CRTC1, CRYAB, CSAD, CSDC2, CSPG4, CSRNP3, CSTB, CSTPP1, CTF1, CTHRC1, CTIF, CTNS, CTSA, CTSD, CTSK, CTSO, CTXN1, CUBN, CUL7, CX3CL1, CXADR, CXCL12, CXCL6, CXXC4, CYB5D2, CYB5R3, CYBRD1, CYP1B1, CYP2E1, CYP39A1, CYP4X1, CYTL1, D2HGDH, DAAM2, DAB2, DAB2IP, DACT2, DACT3, DAPK1, DBN1, DBNDD1, DBP, DCAF5, DCN, DDA1, DDAH2, DDR1, DDR2, DENND2B, DENND6B, DEPP1, DEPTOR, DGAT1, DGKQ, DHRS12, DHRS3, DHRSX, DHX58, DIPK1B, DIRAS3, DISP1, DKK2, DLG4, DLL1, DMPK, DMWD, DNAAF3, DNAH1, DNAJB4, DNAJB5, DNAJC28, DNAJC30, DNAJC4, DNAL4, DNASE1, DNASE1L1, DNASE2, DNM1, DOC2A, DOCK6, DOK4, DPEP1, DRAM1, DRP2, DSC3, DTNA, DTX3, DTX4, DUOX1, DVL3, DYNLRB1, DYRK1B, DYSF, DZIP1, EAPP, EBI3, ECH1, ECM1, EDARADD, EDN2, EEIG1, EFEMP2, EFNA3, EFNA4, EFNB1, EFNB3, EFS, EGFL7, EGR1, EGR2, EGR3, EHD2, EHD3, EIF5AL1, ELAPOR1, ELF3, ELFN1, EMILIN1, ENDOV, ENPP5, ENTREP3, EPB41L1, EPHB6, EPHX1, EPN3, EPS8L2, EPSTI1, ERBB2, ERBB4, ERCC5, ERG28, ERICH5, ESM1, ETHE1, ETNK2, EVA1A, EVA1B, EVA1C, EVC, EVI5L, EVL, EXD3, EXTL1, F10, FABP4, FADS2, FADS3, FAIM2, FAM114A1, FAM117A, FAM131B, FAM131C, FAM168A, FAM171A2, FAM171B, FAM180A, FAM193B, FAM222A, FAM222B, FAM228B, FAM234A, FAM43A, FAM78A, FAM89B, FAM8A1, FANK1, FAP, FASTK, FAT4, FAXDC2, FBLIM1, FBLN2, FBLN5, FBRS, FBXL19, FBXL2, FBXL20, FBXL7, FBXL8, FBXO2, FBXO32, FBXO41, FBXO44, FBXW10B, FBXW5, FCGRT, FCHSD1, FEZ1, FGF11, FGF18, FHDC1, FHL3, FIBIN, FIBP, FILIP1, FILIP1L, FKBP10, FKBP7, FKBP8, FLI1, FLT1, FLYWCH1, FMN1, FN1, FN3K, FOXF1, FOXO4, FOXP3, FOXS1, FRAS1, FRAT1, FRY, FSCN2, FYN, G6PD, GAA, GABARAP, GABARAPL1, GAL3ST1, GAL3ST3, GAL3ST4, GALNS, GALNT5, GAMT, GAP43, GASK1B, GATA6, GBP1, GBP2, GDF11, GDF15, GDF5, GDF6, GDPD1, GFPT2, GFUS, GGN, GGT5, GIPC3, GLI1, GLI2, GLI4, GLIPR2, GLIS2, GLMP, GLP2R, GLT8D2, GMIP, GNAI2, GNAO1, GNG2, GNG7, GOLM2, GPER1, GPR137, GPR153, GPR155, GPR162, GPR173, GPR68, GPRC5B, GPRIN2, GPSM1, GPX3, GRAMD1A, GRAMD4, GRIK2, GRINA, GSN, GSTA4, GSTK1, GSTM2, GSTM4, GUCA1C, GXYLT2, GYG2, H1-2, H2AC6, H2AC7, H2AC8, H2AJ, H2BC12, H2BC21, H2BC4, H2BC5, H2BC8, H3C4, H3C6, H4C8, HAND2, HAPLN1, HAPLN3, HAS2, HBP1, HCFC1R1, HCST, HDAC10, HDAC11, HECW2, HEG1, HEPH, HEPHL1, HERPUD1, HGSNAT, HHAT, HID1, HLA-A, HLA-C, HLA-DMB, HLCS, HLX, HMCN1, HMG20B, HMGCLL1, HOOK2, HOXA2, HOXA5, HOXA6, HOXA7, HOXB2, HOXB3, HOXB5, HOXB8, HOXB9, HOXC6, HOXC8, HOXD10, HOXD11, HPS1, HSD11B1L, HSD17B14, HSF1, HSF2BP, HSF4, HSPA12A, HSPA2, HSPB6, HSPB7, HSPB8, HSPG2, HYAL3, ICAM1, ICAM5, ICOSLG, IDS, IDUA, IFI16, IFI27, IFI44, IFI44L, IFI6, IFIT1, IFIT2, IFITM1, IFITM10, IFITM2, IFITM3, IFNGR2, IFT140, IFT27, IGF2, IGFBP4, IGFBP7, IGSF10, IGSF23, IL10RB, IL11RA, IL1A, IL1B, IL21R, IL33, INCA1, ING4, INHBE, INKA2, INO80B, INPP5D, INPP5J, INPPL1, IPO13, IQCN, IQSEC1, IQSEC2, IRAG1, IRF7, IRF9, ISG15, ISLR, ISM2, ISYNA1, ITGA1, ITGA10, ITGA11, ITGAM, ITGB4, ITGBL1, ITSN1, IZUMO4, JAM2, JAZF1, JDP2, JMJD7, JMY, JUP, KALRN, KAZALD1, KAZN, KCNAB2, KCNC3, KCND1, KCNG1, KCNH3, KCNIP3, KCNJ8, KCNK15, KCNK2, KCNK6, KCNMB4, KCNN3, KCNT2, KCTD11, KCTD13, KCTD16, KCTD4, KCTD8, KDELR1, KDM4B, KDM6B, KIAA0513, KIAA1755, KIF12, KIF5A, KIFC2, KIZ, KLC4, KLF9, KLHL24, KLHL3, KLHL4, KLK10, KLRG2, KMO, KNDC1, KRT17, KRT23, KSR1, KY, L1CAM, L3MBTL1, LAG3, LAMA2, LAMA5, LAMB2, LARP6, LAYN, LCA5, LCN12, LDB1, LDB3, LDHD, LDLRAD2, LDLRAD4, LDOC1, LGALS3BP, LGALS9, LGR5, LGSN, LHPP, LIAT1, LIMCH1, LIMS2, LINGO2, LIPH, LITAF, LMBR1L, LMF1, LMNTD2, LMO2, LMO4, LMOD1, LOC102724023, LOX, LOXL1, LOXL2, LOXL4, LPAR1, LPAR2, LPAR6, LPCAT2, LPXN, LRCH2, LRCH4, LRFN3, LRP1, LRP10, LRRC15, LRRC17, LRRC27, LRRC3, LRRC31, LRRC32, LRRC43, LRRC75B, LRRN3, LSS, LTB, LTB4R, LTBP3, LTBP4, LXN, LY6E, LYL1, LYNX1, LYPD6B, LYRM9, LZTS3, MAB21L2, MAGED1, MAGED4, MAGEH1, MAGI2, MAL, MAL2, MAML2, MAML3, MAMSTR, MAN2B1, MAN2B2, MANBA, MAP1A, MAP1LC3C, MAP2, MAP2K6, MAP3K12, MAP3K7CL, MAP6, MAPK3, MAPK8IP3, MAPRE3, MARCKS, MARCKSL1, MARK4, MAST3, MATN2, MBD5, MBD6, MBNL2, MBOAT7, MC1R, MCHR1, MCOLN1, MDGA1, MED12, MED12L, MED25, MEF2B, MEGF6, MEGF8, MEIS1, MEIS3, METRNL, MEX3A, MEX3B, MFAP2, MFAP5, MFGE8, MFNG, MGARP, MIB2, MICAL1, MICALL2, MISP3, MLLT11, MMP13, MMP15, MMP17, MMP19, MMP2, MMP23B, MMP24, MMP25, MN1, MNMIP1, MOB3C, MOK, MOSPD3, MOV10L1, MPP2, MR1, MRC2, MRGPRF, MRGPRX3, MRPS6, MRTFA, MS4A4E, MSLN, MST1, MSX1, MTHFR, MTMR11, MUC19, MVB12A, MX1, MX2, MXD4, MXI1, MXRA5, MXRA8, MYL5, MYL9, MYO15B, MYOM1, MYPOP, MZF1, NAALADL2, NACAD, NAPA, NATD1, NAV1, NBDY, NBEA, NCAM2, NCKAP5L, NCOA7, NCOR2, NCSTN, NDP, NDRG4, NDST1, NDUFV3, NECTIN2, NEURL3, NFATC1, NFATC4, NFIA, NFIX, NFKBID, NHERF2, NHSL1, NHSL3, NICN1, NID2, NINJ1, NIPSNAP3B, NISCH, NLGN2, NLGN3, NLRP10, NME4, NMNAT3, NOTCH3, NOVA1, NOXA1, NPAS1, NPAS2, NPC1L1, NPEPL1, NPFFR2, NPIPB3, NPPC, NPRL3, NPTXR, NPY1R, NPY4R, NR0B2, NR2F1, NR2F2, NREP, NRIP1, NRSN1, NTNG2, NTSR1, NUCB1, NUMBL, NUTM2B, NXN, NXPH4, NYAP1, NYNRIN, OAS1, OAS2, OBSCN, OBSL1, OCEL1, ODAPH, OGDHL, OLFM2, OLFML2A, OLFML2B, OLFML3, OPLAH, OPRL1, ORAI3, OSBPL5, OSBPL7, OSCAR, OTUD5, P2RX6, P2RY6, P3H1, PABPC1L, PACS1, PACS2, PADI2, PALLD, PALM, PAMR1, PANO1, PANX2, PAPLN, PAPPA, PAQR6, PARD3B, PARP10, PARP16, PBLD, PBX1, PBXIP1, PCDH10, PCDH17, PCDH18, PCDH19, PCDH9, PCDHB13, PCDHB14, PCDHB15, PCDHB3, PCDHGA10, PCDHGA12, PCDHGA2, PCDHGA3, PCDHGA4, PCDHGA5, PCDHGA6, PCDHGA7, PCDHGB3, PCDHGB4, PCDHGB6, PCDHGB7, PCED1A, PCED1B, PCGF2, PCMTD1, PCOLCE, PCSK1N, PCSK4, PDCD4, PDE4A, PDE6B, PDGFD, PDGFRA, PDGFRB, PDGFRL, PDK2, PDLIM1, PDLIM2, PDLIM3, PDLIM4, PDXK, PDZD7, PDZK1IP1, PFKL, PGAM4, PGAP3, PGAP6, PGGHG, PGLS, PGM1, PHETA1, PHF1, PHF21A, PHLDA3, PHLDB1, PHLDB3, PIANP, PID1, PIERCE2, PIGP, PIGV, PIK3AP1, PIK3C2B, PIK3IP1, PIK3R2, PIM1, PINK1, PIP5K1C, PIP5KL1, PITPNM1, PITX1, PKD2, PKIG, PKNOX2, PLA2G6, PLA2R1, PLAAT4, PLAT, PLAU, PLBD2, PLCD1, PLCD3, PLCH2, PLD3, PLEKHA4, PLEKHB1, PLEKHG1, PLEKHG2, PLEKHG4, PLEKHG4B, PLEKHG5, PLEKHG7, PLEKHH2, PLEKHH3, PLEKHM1, PLLP, PLOD1, PLOD2, PLPP1, PLPPR2, PLPPR3, PLPPR4, PLSCR3, PLSCR4, PLTP, PLXDC2, PLXNA1, PLXNA3, PLXNA4, PLXNB2, PLXNB3, PLXND1, PML, PNCK, PNKD, PNPLA2, PNPLA3, PNPLA6, PNPLA7, PNRC1, PODNL1, POFUT2, POLD4, POSTN, POU5F1B, PPARA, PPFIA3, PPFIA4, PPFIBP2, PPL, PPM1N, PPP1R3F, PPP2R5B, PRAF2, PRDM8, PRICKLE4, PRKACA, PRKCG, PRKCZ, PRKD2, PRKN, PRMT2, PROC, PRODH, PRR14, PRR15, PRR36, PRRG3, PRRT1, PRRT2, PRRT3, PRRX1, PRRX2, PRSS12, PRSS16, PRSS23, PRSS35, PSCA, PSG3, PTCHD4, PTGIS, PTGS2, PTK2B, PTK7, PTMS, PTP4A3, PTPN13, PTPRM, PTPRQ, PTPRS, PTRHD1, PVRIG, PXDN, PXDNL, QPRT, QSOX1, RAB17, RAB26, RAB3A, RAB40B, RAB43, RAB4B, RAB5B, RAB7B, RAB9B, RABL2A, RALGDS, RALGPS1, RAP1GAP, RAPGEF3, RARA, RARB, RARG, RASAL1, RASL10B, RASSF4, RASSF9, RCAN1, RCAN2, RDH10, RECK, REEP2, RERE, RERG, RETREG1, RFNG, RFX1, RFX8, RFXANK, RGL1, RGS3, RGS5, RGS9, RHBDF1, RHBDF2, RHBDL1, RHOF, RHOJ, RHOU, RHPN1, RIPPLY1, RNASE4, RND1, RNF144B, RNF150, RNF152, RNF187, RNF207, RNF44, RNF5, ROBO3, ROGDI, ROM1, RPS6KA2, RPS6KA6, RPSA2, RRAGB, RRAS, RSAD2, RTL8A, RTL8C, RTP4, RUSF1, S100A4, S1PR1, S1PR2, S1PR3, SAA1, SALL2, SAMD10, SAMD11, SAMD14, SAMD9, SAMD9L, SAMTOR, SARDH, SARM1, SAT1, SATB1, SAXO4, SBK1, SBK2, SCD5, SCG2, SCN1B, SCN2A, SCN8A, SCNN1A, SCNN1D, SCRN2, SCUBE3, SCX, SDK1, SEC14L2, SEC31B, SECTM1, SELENBP1, SELENOM, SEMA3B, SEMA3D, SEMA4G, SEMA5A, SEMA6B, SEMA6C, SEPTIN4, SEPTIN5, SEPTIN6, SEPTIN9, SERPINA6, SERPIND1, SERPINF1, SERPING1, SERPINH1, SESN2, SESN3, SEZ6L2, SFRP5, SGCD, SGPP2, SH2B1, SH2B2, SH3BGRL, SH3BP5, SH3PXD2A, SHANK1, SHC1, SHC2, SHF, SHFL, SHH, SHISA4, SHROOM2, SIDT2, SIN3B, SIRT2, SIX5, SKIDA1, SLAMF7, SLC12A3, SLC12A5, SLC16A13, SLC16A4, SLC22A17, SLC22A2, SLC22A3, SLC24A3, SLC25A23, SLC25A27, SLC25A34, SLC25A42, SLC26A11, SLC27A1, SLC29A2, SLC29A3, SLC29A4, SLC2A10, SLC2A12, SLC34A2, SLC35E2B, SLC37A1, SLC40A1, SLC44A2, SLC44A3, SLC45A1, SLC46A3, SLC4A11, SLC4A3, SLC4A5, SLC67A1, SLC6A16, SLC6A9, SLC7A8, SLC9A1, SLC9A4, SLC9A5, SLC9A9, SLCO1A2, SLFN5, SLIT3, SMAD3, SMARCC2, SMIM1, SMIM14, SMIM3, SMO, SMPD1, SMPDL3B, SMTNL2, SMYD3, SNAI2, SNCA, SNCG, SNPH, SNRPN, SNX18, SNX21, SNX29, SNX32, SOBP, SOCS1, SORBS2, SOWAHB, SOWAHD, SOX12, SOX15, SOX17, SOX4, SOX6, SPACA9, SPARC, SPATA20, SPATA6L, SPATA7, SPATC1L, SPATS2, SPEG, SPHK2, SPMIP1, SPMIP4, SPOCD1, SPOCK1, SPON2, SPPL2B, SPRED3, SPSB1, SPSB3, SPX, SREBF1, SRGAP3, SRPX2, SSBP2, SSBP3, SSC4D, SSC5D, SSH3, SSPN, ST3GAL5, ST6GAL1, ST6GAL2, ST8SIA4, STARD5, STAT2, STAT4, STN1, STON1, STRA6, STX1B, STXBP1, STXBP6, SUCNR1, SUFU, SULF1, SULF2, SUPT20HL2, SUSD2, SV2A, SYNDIG1, SYNE1, SYNE3, SYNGAP1, SYNGR1, SYNJ1, SYNPO, SYT1, SYT11, SYT15, SYT3, SYTL1, SYTL2, SYTL5, SYVN1, TAMALIN, TANC1, TANK, TAPBP, TBC1D10A, TBC1D17, TBC1D3, TBC1D3E, TBC1D3H, TBKBP1, TBX2, TCEA2, TCEA3, TCF7L1, TCIM, TCP11L2, TCTA, TEAD2, TEAD3, TEK, TENM3, TENM4, TFDP2, TFEB, TGFB1, TGFB1I1, TGFB2, TGFB3, TGFBI, TGIF2-RAB5IF, THAP8, THBS2, THBS3, THRA, THY1, TIAM2, TIMP1, TIMP2, TIMP3, TINAGL1, TK2, TLE5, TLR3, TM7SF2, TMCC2, TMEFF1, TMEM102, TMEM129, TMEM139, TMEM143, TMEM150A, TMEM171, TMEM175, TMEM178A, TMEM184B, TMEM187, TMEM200C, TMEM217, TMEM219, TMEM229B, TMEM240, TMEM25, TMEM35A, TMEM37, TMEM38A, TMEM44, TMEM47, TMEM50B, TMEM53, TMEM59, TMEM59L, TMEM63B, TMEM63C, TMEM80, TMEM86A, TMEM8B, TMEM91, TMEM92, TMOD1, TMOD2, TMPRSS2, TNC, TNFAIP2, TNFAIP6, TNFRSF10D, TNFRSF1A, TNFRSF9, TNFSF10, TNFSF13, TNFSF13B, TNFSF4, TNNC1, TNRC18, TNS2, TOB1, TOM1, TOM1L2, TP53, TP53INP1, TP53INP2, TPBG, TPM2, TPP1, TPTEP2-CSNK1E, TRADD, TRAM1, TRANK1, TRAPPC1, TRAPPC6A, TRAPPC9, TREX1, TRIB2, TRIL, TRIM16, TRIM2, TRIM22, TRIM46, TRIM62, TRIOBP, TRO, TRPM4, TRPV4, TSC2, TSC22D3, TSC22D4, TSHZ3, TSLP, TSPAN10, TSPAN15, TSPAN32, TSPAN8, TSPAN9, TSPYL2, TST, TTC21A, TTC28, TTC3, TTC34, TTC36, TTLL1, TTLL3, TTYH2, TTYH3, TUBA1A, TUBB2B, TVP23C-CDRT4, TWIST1, TWIST2, TXK, UBA7, UBALD1, UBD, UBE2L6, UBXN6, UGT1A1, UGT1A6, ULBP1, ULK1, UNC5B, USP20, USP25, USP35, UST, UTS2, VAMP1, VAMP2, VASH1, VASN, VAT1, VAT1L, VEGFB, VGLL4, VLDLR, VPS37D, VPS9D1, VSIG10L, VSIR, VWF, WAS, WASHC3, WBP1, WBP1L, WBP2, WDTC1, WFS1, WHRN, WIPI1, WNT10A, WWC3, XYLT1, XYLT2, YBEY, YIPF2, YIPF3, YPEL1, YPEL2, YPEL3, YPEL5, ZBTB12, ZBTB22, ZBTB4, ZBTB46, ZBTB47, ZBTB7B, ZCCHC24, ZDHHC1, ZDHHC9, ZER1, ZFAND3, ZFHX2, ZFP36L1, ZFP90, ZFPL1, ZFPM2, ZFTRAF1, ZFYVE1, ZFYVE28, ZMYM3, ZNF219, ZNF251, ZNF358, ZNF362, ZNF385A, ZNF385B, ZNF425, ZNF467, ZNF497, ZNF503, ZNF513, ZNF521, ZNF575, ZNF804A, ZNF821, ZNF862, ZNRF1, ZPLD1, ZSCAN18, ZSWIM4, ZYX

Column: aging-15-205291-s003.xls-DOWN-Gene_Symbol
Caption: 3205 DEGs containing 1794 upregulated genes and 1411 downregulated genes were selected (Figure 2A, **Supplementary Table 3**)
Genes (1410): A2M, AASDHPPT, AATF, ABCB10, ABCE1, ABCF2-H2BK1, ABHD5, ABRACL, ACAT1, ACAT2, ACTL6A, ACTN2, ACTR2, ACTR6, ACVR2B, ADA2, ADAMTS18, ADAT2, ADCY1, ADCY3, ADGRB3, ADH5, ADORA2B, ADSL, ADTRP, AFAP1L1, AFG2A, AFG3L2, AGBL3, AGO2, AGPAT5, AGPS, AHCTF1, AIFM2, AIMP1, AIRIM, AK6, AKAP1, AKAP12, AKAP19, ALG10, ALG10B, ALG6, ALKBH8, ALMS1, ALYREF, AMD1, ANAPC1, ANAPC10, ANAPC4, ANKHD1, ANKRD36, ANLN, ANP32B, ANP32E, AP4B1, API5, APOC1, APTX, ARF6, ARHGAP11A, ARHGAP11B, ARHGAP19, ARHGEF39, ARID3B, ARK2N, ARL13B, ARL6IP1, ARPP19, AS3MT, ASF1B, ASNSD1, ASPM, ATAD2, ATAD3B, ATAD5, ATIC, ATL2, ATL3, ATP2B1, ATP6V0A2, ATR, ATRIP, AUNIP, AURKA, AURKB, B3GALNT1, B3GNT5, BARD1, BAZ1A, BAZ1B, BCAS2, BCCIP, BCS1L, BDH1, BDP1, BEND3, BIRC5, BLM, BLMH, BMAL2, BMS1, BORA, BRCA1, BRCA2, BRD9, BRI3BP, BRIP1, BRIX1, BUB1, BUB1B, BUB3, BUD13, BYSL, BZW1, C12orf75, C18orf54, C1QBP, C2orf69, C3orf52, C4orf46, C5, C5orf34, C9orf72, CACYBP, CALM1, CALM2, CALML4, CAND1, CASP8AP2, CBFB, CBL, CBX3, CBX5, CCDC134, CCDC138, CCDC15, CCDC150, CCDC18, CCDC34, CCDC47, CCDC59, CCDC77, CCNA2, CCNB1, CCNB2, CCNC, CCNE1, CCNE2, CCNF, CCNJ, CCNT1, CCP110, CCT2, CCT3, CCT4, CCT5, CCT6A, CD109, CD274, CD53, CDC20, CDC25A, CDC25C, CDC45, CDC6, CDC7, CDCA2, CDCA3, CDCA4, CDCA5, CDCA7, CDCA7L, CDCA8, CDK1, CDK2, CDK5RAP2, CDKN3, CEBPZ, CENPA, CENPC, CENPE, CENPF, CENPH, CENPI, CENPK, CENPL, CENPM, CENPN, CENPO, CENPP, CENPQ, CENPS, CENPU, CENPW, CEP128, CEP135, CEP15, CEP152, CEP192, CEP44, CEP55, CEP57L1, CEP72, CEP76, CEP78, CEP83, CEP85, CETN3, CGAS, CHAC2, CHAF1A, CHCHD4, CHD1, CHD1L, CHD7, CHEK1, CHEK2, CHORDC1, CHRNA5, CHST3, CHUK, CIP2A, CIT, CKAP2, CKAP2L, CKAP5, CKS1B, CKS2, CLIC6, CLMP, CLN6, CLP1, CLSPN, CMSS1, CNBP, CNOT9, CNTRL, COA6, COA7, COCH, COIL, COMMD3-BMI1, COMMD8, COPS3, COQ3, CORO1C, CORO2A, CPAP, CPS1, CRACR2A, CRKL, CRLF3, CSE1L, CSTF2, CTDSPL2, CTNNAL1, CTPS1, CTSL, CTSV, CUTC, CWF19L1, CYBB, CYCS, DARS2, DBF4, DBF4B, DBR1, DCAF1, DCAF13, DCK, DCLRE1A, DCLRE1B, DCP2, DCTPP1, DDI2, DDIAS, DDIT4L, DDX1, DDX10, DDX11, DDX18, DDX21, DDX39A, DDX46, DDX55, DDX6, DEK, DEPDC1, DEPDC1B, DERA, DGKD, DGKE, DHFR, DHODH, DHX15, DHX33, DHX36, DHX9, DIAPH3, DIS3L, DKC1, DLAT, DLGAP5, DMC1, DNA2, DNAJA4, DNAJC9, DNMT1, DNTTIP2, DOCK2, DOCK4, DRG1, DSCC1, DSN1, DTL, DTYMK, DUS2, DUSP7, DUT, DYNLL2, E2F1, E2F2, E2F7, E2F8, EBNA1BP2, ECT2, EDEM1, EED, EEF1AKMT2, EEF1E1, EFTUD2, EIF1AD, EIF1AX, EIF2B3, EIF2B5, EIF2S1, EIF3A, EIF3J, EIF4A3, EIF4E, ELK4, EME1, EMG1, ENAM, ENOPH1, ENOSF1, EPB41L3, ERBIN, ERCC6L, ERCC8, ERH, ERI1, ERI2, ERLIN1, ESCO2, ESF1, ESPL1, ETF1, ETFA, ETS1, EXO1, EXOSC2, EXOSC3, EXOSC8, EXOSC9, EZH2, F3, FABP5, FAM111B, FAM135A, FAM169A, FAM216A, FAM81A, FANCA, FANCB, FANCC, FANCD2, FANCE, FANCG, FANCI, FANCL, FANCM, FAR1, FAR2, FARSB, FASTKD1, FASTKD2, FASTKD3, FBXO30, FBXO4, FBXO43, FBXO45, FBXO48, FBXO5, FCF1, FDXACB1, FEN1, FERMT1, FERRY3, FGF5, FH, FIGNL1, FIRRM, FKBP4, FKBP5, FN3KRP, FOXM1, FOXN2, FOXRED1, FRMD3, FSAF1, FUBP1, FUCA2, FUS, FUT4, G2E3, G3BP1, GABBR2, GABPB1, GABPB2, GAL, GALNT13, GALNT6, GAN, GAR1, GAS2L3, GBX2, GCFC2, GCLM, GCNT4, GEMIN2, GEMIN4, GEMIN5, GEMIN6, GEN1, GFOD1, GGCT, GGH, GIN1, GINS1, GINS2, GINS3, GINS4, GJC1, GK5, GLDC, GLMN, GMFB, GMNN, GMPS, GNAI3, GNB4, GNL2, GNL3, GNPNAT1, GNRH1, GOLGA8T, GOLT1B, GPAM, GPAT3, GPATCH11, GPATCH4, GPCPD1, GPD2, GPN3, GPR63, GPRIN1, GPSM2, GRPEL1, GRPEL2, GRWD1, GSTCD, GSTO1, GTF2A1, GTF2A2, GTF2H2, GTF2H2C, GTF2H3, GTF3C4, GTF3C6, GTPBP4, GTSE1, GXYLT1, GYPE, H2AZ1, H2AZ2, H2BC9, HARS2, HASPIN, HAT1, HAUS1, HAUS2, HAUS3, HAUS4, HAUS6, HAUS8, HBG2, HEATR1, HEATR3, HELLS, HENMT1, HERC4, HJURP, HK2, HLF, HMGB1, HMGB2, HMGCR, HMGN2, HMMR, HMOX1, HNRNPA1, HNRNPA2B1, HNRNPA3, HNRNPAB, HNRNPD, HNRNPF, HNRNPH1, HNRNPH3, HNRNPK, HNRNPM, HNRNPR, HNRNPU, HOMER2, HPDL, HPRT1, HROB, HS6ST2, HSP90AA1, HSP90AB1, HSPA14, HSPA4L, HSPA8, HSPA9, HSPD1, HSPE1, HSPH1, HYCC1, HYLS1, IARS2, ICMT, IDH3A, IFRD1, IFT56, IL6R, ILKAP, IMMP1L, IMP4, IMPA1, INCENP, ING3, INO80D, INTS2, IPO11, IPO5, IPO7, IPO8, IQCB1, IQCC, IQGAP3, ITGA6, ITGB3BP, ITPRIPL1, KANSL2, KATNBL1, KBTBD2, KBTBD6, KBTBD8, KCTD3, KCTD9, KGD4, KHK, KIAA0586, KIF11, KIF14, KIF15, KIF18A, KIF18B, KIF1A, KIF20A, KIF20B, KIF21A, KIF22, KIF23, KIF24, KIF2C, KIF4A, KIFC1, KITLG, KLHDC4, KLHL11, KLHL15, KLHL23, KLHL8, KNL1, KNSTRN, KNTC1, KPNA2, KPNB1, KRR1, KTN1, KYNU, LARP4, LARS1, LAS1L, LBR, LCLAT1, LCP1, LEO1, LIAS, LIN52, LIN54, LIN9, LINS1, LLPH, LMNB1, LMNB2, LONRF3, LPGAT1, LPP, LRP8, LRPPRC, LRR1, LRRC20, LRRC34, LRRC37A, LRRC40, LRRC8B, LRRCC1, LRRTM1, LSM11, LSM5, LSM6, LSMEM1, LTV1, LYAR, LYN, LYRM2, MAD2L1, MAGOH, MAGOHB, MAK16, MARS2, MASTL, MCM10, MCM2, MCM3, MCM4, MCM5, MCM6, MCM7, MCM8, MCMBP, MCUB, MDC1, MDN1, MED30, MEF2C, MEIOC, MELK, METAP2, METTL1, METTL13, MGA, MGME1, MIMS1, MIOS, MIS12, MIS18BP1, MKI67, MLH1, MLKL, MME, MMGT1, MMP12, MMS22L, MND1, MOB4, MPHOSPH10, MPHOSPH6, MPHOSPH9, MRC1, MRE11, MREG, MRM2, MRM3, MRPL1, MRPL15, MRPL18, MRPL3, MRPL33, MRPL35, MRPS25, MRPS28, MRTO4, MSH2, MSH5, MSH6, MSR1, MT1M, MTAP, MTARC1, MTBP, MTERF3, MTFP1, MTFR2, MTHFD1, MTHFD2, MTIF2, MTMR2, MTMR8, MTPAP, MTREX, MTX3, MYBL1, MYBL2, MYO19, MYO3A, MZT1, NAA15, NAA16, NAA20, NAA25, NAA50, NAE1, NARS2, NASP, NAT10, NBN, NBPF19, NCAPD2, NCAPD3, NCAPG, NCAPG2, NCAPH, NCBP1, NCR3LG1, NDC1, NDC80, NDUFAF4, NDUFAF6, NDUFB6, NECTIN3, NEDD1, NEIL3, NEK2, NEK4, NEMP1, NEMP2, NETO1, NETO2, NEU3, NGDN, NHLRC2, NIFK, NIN, NIP7, NLE1, NLRP3, NMD3, NOC3L, NOG, NOL10, NOL11, NOL8, NOLC1, NOM1, NOP14, NOP16, NOP56, NOP58, NOP9, NPL, NPM1, NR2C2AP, NRAS, NRDC, NRIP3, NSD2, NSMCE4A, NSUN2, NT5C3A, NTAQ1, NUCKS1, NUCLEOLIN, NUDCD1, NUDT15, NUDT21, NUF2, NUFIP2, NUP107, NUP133, NUP153, NUP155, NUP160, NUP188, NUP205, NUP210, NUP35, NUP37, NUP43, NUP50, NUP54, NUP58, NUP62CL, NUP85, NUP88, NUP93, NUSAP1, NXPH2, NXT1, OBI1, ODC1, ODF2, OGA, OGFRL1, OIP5, OPA1, ORC1, ORC2, ORC5, ORC6, OTUD6B, OTULIN, OTULINL, OXCT1, PA2G4, PACRGL, PAICS, PAK1IP1, PANK3, PAQR3, PAQR5, PARK7, PARP1, PARP2, PARPBP, PASK, PBDC1, PBK, PCGF6, PCLAF, PCNA, PCOLCE2, PDCD11, PDE3B, PDIK1L, PDRG1, PDSS1, PEG3, PES1, PET117, PFAS, PGAM5, PGM2, PHF10, PHF19, PHF5A, PHF6, PHLPP2, PI4K2B, PIGA, PIGW, PIK3R4, PIMREG, PINX1, PITPNB, PKD1L1, PKMYT1, PLCL2, PLD6, PLGRKT, PLIN2, PLK4, PM20D2, PMAIP1, PMS1, PNN, PNO1, PNP, PNPT1, POC1A, POLA1, POLA2, POLD1, POLD3, POLE, POLE2, POLE3, POLG2, POLQ, POLR1B, POLR1C, POLR1E, POLR1F, POLR1G, POLR2B, POLR2D, POLR3F, POLR3G, POLR3K, POMK, POP1, POU2F1, PPA1, PPAN, PPARGC1B, PPAT, PPIF, PPIH, PPP1R15B, PPP2R1B, PPP2R3C, PPTC7, PPWD1, PRC1, PRDX1, PRDX3, PRIM1, PRIM2, PRIMPOL, PRKDC, PRMT3, PRPF19, PRPF3, PRPF4, PRPS2, PRR11, PRTFDC1, PSMA2, PSMA3, PSMA5, PSMC1, PSMC3, PSMC3IP, PSMC6, PSMD12, PSMD14, PSMD2, PSRC1, PTDSS1, PTGER3, PTGES3, PTMA, PTPN20, PTPRC, PTTG1, PUM3, PUS1, PUS7, PUS7L, QKI, QNG1, QSER1, QSOX2, QTRT2, RABEPK, RABGGTB, RACGAP1, RAD1, RAD18, RAD21, RAD51, RAD51AP1, RAD51D, RAD54B, RAD54L, RAN, RANBP1, RANBP2, RANBP6, RAPGEF6, RASA2, RASSF8, RBBP7, RBBP8, RBL1, RBM12, RBM12B, RBM15, RBM17, RBM27, RBM28, RBM3, RBMX, RBMXL1, RCC1, RCL1, RDX, REP15, REXO5, RFC2, RFC3, RFC4, RFC5, RFESD, RFT1, RFWD3, RGS7, RHEBL1, RIF1, RIOK1, RIOK2, RLIG1, RLIM, RMI1, RMI2, RNASEH2A, RNASEH2B, RNF138, RNF168, RNF182, RPA1, RPA2, RPA3, RPF2, RPIA, RPL22L1, RPL39L, RPL7, RPL7L1, RPP14, RPP30, RPS10-NUDT3, RPS27A, RRM1, RRM2, RRN3, RRP12, RRP15, RRP7A, RRP9, RRS1, RSL1D1, RSL24D1, RTL3, RTN4IP1, RTTN, RUMY2, RUMY4, RUVBL1, SAAL1, SACK1D, SACS, SAFB, SASS6, SAXO6, SCLT1, SCML1, SCML2, SCO1, SDE2, SDR42E1, SEC11C, SEH1L, SELENOI, SEM1, SERBP1, SF3A3, SFMBT1, SFR1, SFT2D2, SFXN4, SGO1, SGO2, SH2D5, SHCBP1, SHISA2, SHLD3, SIRT1, SKA1, SKA3, SKIC8, SKP2, SLBP, SLC19A2, SLC25A13, SLC25A15, SLC25A19, SLC25A32, SLC25A40, SLC25A5, SLC30A1, SLC35F2, SLC35G2, SLC38A1, SLC38A5, SLC39A10, SLC43A3, SLC5A6, SLC6A20, SLC71A2, SLC7A2, SLC7A6, SLF1, SLF2, SLK, SMAD5, SMC1A, SMC2, SMC3, SMC4, SMCHD1, SMG1, SMIM13, SMU1, SNAPC1, SNAPC5, SNRNP25, SNRNP40, SNRNP48, SNRPA1, SNRPB, SNRPD1, SNRPE, SNRPG, SNX5, SOAT1, SOWAHC, SPAG5, SPAG9, SPC25, SPCS3, SPDL1, SPIN4, SRFBP1, SRPK1, SRSF1, SRSF10, SRSF12, SRSF3, SRSF7, SS18L2, SSB, SSBP1, SSR3, SSRP1, ST3GAL1, STAG1, STAMBPL1, STEAP1, STIL, STK26, STK39, STK4, STOML2, STRIP2, SUPT16H, SUV39H1, SUV39H2, SYBU, SYNCRIP, SYPL1, TACC3, TADA2A, TAF1A, TAF1B, TAF1D, TAF4B, TAF5, TANGO6, TARDBP, TASOR2, TATDN1, TBC1D31, TCF19, TCHP, TCOF1, TCP1, TDRD9, TEFM, TELO2, TET3, TEX10, TEX15, TEX30, TFAM, TFB2M, TFDP1, TFRC, TGDS, TGS1, THADA, THAP12, THOC1, THUMPD3, TICRR, TIGD2, TIMCC, TIMELESS, TIMM10, TIMM21, TIMM8A, TIMM9, TIPIN, TLCD4, TLCD4-RWDD3, TM4SF1, TMA16, TMEM126A, TMEM126B, TMEM154, TMEM168, TMEM170A, TMEM18, TMEM181, TMEM200B, TMEM201, TMEM208, TMEM33, TMEM64, TMEM97, TMPO, TMPPE, TMSB15A, TMX1, TMX3, TNFRSF10A, TNFRSF11A, TOE1, TOMM70, TOP2A, TOP3A, TOPBP1, TPD52, TPRKB, TPX2, TRA2B, TRAIP, TRIM36, TRIM59, TRIM61, TRIM71, TRIP13, TRMT10C, TRMT5, TRMT6, TRMU, TROAP, TRPC4, TSEN2, TSLIG3B, TSN, TSR1, TTC27, TTC4, TTF1, TTF2, TTI1, TTK, TUBB4B, TUBGCP3, TUBGCP4, TWNK, TYMS, TYW3, U2SURP, UBA2, UBASH3B, UBE2C, UBE2N, UBE2T, UBIAD1, UBR7, UCHL5, UCK2, UHMK1, UHRF1, UHRF2, UMPS, UNG, UPP1, URB2, USP1, USP13, USP31, USP37, USP7, UTP11, UTP14A, UTP15, UTP18, UTP20, UTP23, UTP3, UTP4, UTP6, VBP1, VDAC3, VGF, VIRMA, VMA12, VRK1, WAPL, WDCP, WDHD1, WDR12, WDR17, WDR3, WDR35, WDR36, WDR4, WDR43, WDR5, WDR62, WDR75, WDR76, WDR89, WEE1, XDH, XK, XPO1, XPO4, XRCC2, XRCC3, XRCC6, XYLB, YEATS4, YOD1, YRDC, ZBTB10, ZBTB2, ZBTB39, ZC3H12C, ZC3H15, ZC3HAV1L, ZCCHC2, ZCCHC4, ZCCHC8, ZDHHC6, ZFAND1, ZFP30, ZGRF1, ZMYM1, ZNF100, ZNF101, ZNF107, ZNF121, ZNF141, ZNF17, ZNF180, ZNF200, ZNF202, ZNF215, ZNF22, ZNF239, ZNF257, ZNF267, ZNF273, ZNF28, ZNF280B, ZNF280C, ZNF281, ZNF331, ZNF367, ZNF44, ZNF443, ZNF460, ZNF468, ZNF473, ZNF485, ZNF486, ZNF492, ZNF501, ZNF507, ZNF519, ZNF525, ZNF530, ZNF543, ZNF551, ZNF573, ZNF587B, ZNF595, ZNF619, ZNF620, ZNF625, ZNF649, ZNF670, ZNF678, ZNF681, ZNF695, ZNF700, ZNF709, ZNF714, ZNF718, ZNF724, ZNF726, ZNF730, ZNF732, ZNF736, ZNF761, ZNF765, ZNF772, ZNF780A, ZNF800, ZNF808, ZNF844, ZNF845, ZNF85, ZNF878, ZNF90, ZNG1F, ZSCAN12, ZUP1, ZW10, ZWILCH, ZWINT, ZYG11A, ZZZ3
